Paper: PMC10845735
Source: Rummagene, which extracts columns of genes from supplementary tables. Genes are given as human symbols even where the study used another organism, and not in the table's order.

Column: 12915_2024_1817_MOESM1_ESM.docx-16-Gene_1
Genes (25): ABCF1 ATAT1 B3GALT4 COL11A2 DAXX DDR1 DHX16 GNL1 GTF2H4 HSD17B8 MRPS18B PFDN6 PPP1R10 PPP1R11 RGL2 RING1 RPS18 RXRB S100A16 SLC39A7 TAPBP TRIM39 VPS52 WDR46 ZBTB22
